Gene lists read by software from the paper's tables and supplementary files (Rummagene). Names were converted to human gene symbols, whatever the organism studied; row order is not kept.

Genes (7): ABCA1, APOA1, CETP, GALNT2, LCAT, LIPG, LPL
Column: pone.0037437.s009.doc-0-Table_S7_PCR_primer_sequences
Caption: and adjacent intron and UTR sequence and sequenced bidirectionally. Primer sequences are listed in **Table S7**  PCR primer sequences. (DOC)  Click here for additional data file

Paper: PMC3428317
